Paper: PMC2430229
Gene lists read by software from the paper's tables and supplementary files (Rummagene). Names were converted to human gene symbols, whatever the organism studied; row order is not kept.

Column: ehp0116-000740.nxml--Gene_GenBank_accession_number
Genes (5): CYP1A1, CYP1A2, GAPDH, UGT1A1, UGT1A6
